Paper: PMC6055543
Source: Rummagene, which extracts columns of genes from supplementary tables. Genes are given as human symbols even where the study used another organism, and not in the table's order.

Column: evy125_supp.xlsx-Table_S2-Table_S2_Lists_of_Genes_in_Partitions
Caption: The amino acid sequence data for 28 species of jawed vertebrates (fig. 1 and **supplementary tables S1 and S2**)  Click here for additional data file
Genes (150): TRIP13, ARHGAP5, UFL1, SH3BP5, WSB1, INTS8, SLC25A46, FNBP1L, ZDHHC6, BROX, SESTD1, CHEK1, DNAJC10, FAM13B, EDC4, SIPA1L1, NCOA3, POLE, CDR2L, NDUFAF6, DYM, RPA1, PARN, UBE4A, QTRT2, TFAP2A, LRIG3, TMF1, RAD1, TMLHE, MFSD1, PAN3, MBIP, SUPV3L1, YARS1, RTN4, ISM1, ECT2, WASF2, TBC1D7, MYSM1, TPP2, CCDC47, HIF1AN, KLHL12, DHX29, TRMT6, FAM171A1, MAN1A1, RAB3GAP1, UBE3C, SNX5, UAP1, NXN, BLMH, HIPK2, TTC17, RALGAPB, ILKAP, DNAJC3, CEBPZ, RNF141, MED14, DHTKD1, KIFBP, NCOA7, NISCH, ZNF608, ESS2, HYOU1, PPAT, ATG4B, FNDC3A, ADAMTS1, PLOD1, MIA3, ATG13, UPF3B, WDR11, BECN1, HBP1, SEMA3D, PPP2R3A, PARP16, AAGAB, POGLUT2, FAIM, HINFP, CCNG2, CLPTM1L, NT5DC2, MSH6, DPAGT1, LARS1, SNRNP48, SLC68A1, DCUN1D3, PKD2, EDNRB, INTS15, SEMA4D, MAGT1, PACC1, PDCD4, THOC5, PRPF39, HIBCH, IARS1, TRMT11, ITFG2, WARS1, STUB1, EXOSC3, WDHD1, CCDC51, MTMR10, PDGFRB, ARFGAP1, BLTP3B, PSEN2, DHDDS, EXOSC8, API5, RBM26, FICD, CDH2, YTHDF2, PAXIP1, NMD3, ZNF462, DERA, PLCL2, VIT, NDNF, NAE1, EXOC2, STRBP, PDCD6IP, SEC23IP, COLEC12, HSPA14, ABITRAM, GINS4, RNF111, VLDLR, SNX7, LRIG2, NOC3L, UTP25, AGGF1

Column: evy125_supp.xlsx-Table_S2-Unnamed_1
Caption: The amino acid sequence data for 28 species of jawed vertebrates (fig. 1 and **supplementary tables S1 and S2**)  Click here for additional data file
Genes (11): ELP4, CHAF1A, GTF2E1, AATF, SMC5, SLMAP, PYROXD1, FTO, NUP85, PRMT7, RMI1

Column: evy125_supp.xlsx-Table_S2-Unnamed_2
Caption: The amino acid sequence data for 28 species of jawed vertebrates (fig. 1 and **supplementary tables S1 and S2**)  Click here for additional data file
Genes (138): BUB3, PKP4, MED6, GGPS1, TMEM184C, ERGIC1, RBM47, TBC1D23, SEH1L, GUF1, LMBRD1, REXO2, LATS1, FGFR2, STRN, STRAP, EIF5B, FMR1, SGCE, RAB27A, MIOS, WDTC1, GPN3, FLI1, THOC1, ERN1, TIAL1, DDX1, AQR, SEC24C, WDFY1, RYK, UPB1, DHX40, BANP, OSBPL9, CTDP1, KBTBD4, HDLBP, GAN, SNX30, PID1, TBCK, DDOST, METTL5, INTS2, USP3, COQ6, EIF4E3, DYNC1H1, NUAK2, SEC24B, NPEPPS, KMT2A, NSD3, GTPBP2, DUSP6, ANGPTL7, IFT52, VAT1, INTS14, EIF3A, SPARC, ITGB1BP1, PHF21A, CPSF2, POLB, FEM1B, ZMYND11, BCAR3, MGAT5, ZEB2, SRL, PRKAA1, RSPRY1, ELOVL5, AGPAT5, BBS4, PDLIM1, WDR37, PAPSS1, SECISBP2L, LMBR1, MPP1, EXOC5, CNOT10, RIC1, PDZRN3, GOLGA1, GPC4, SLC30A7, SLC38A12, VDAC1, DISP1, AGPS, VPS53, NT5DC3, AIDA, THOC7, NAA30, WDR44, NUP205, LEO1, ABCB7, NUP93, GAREM1, PUS1, STARD3, VPS54, USP37, CDS1, EML1, CDK6, MAST4, TRAPPC3, TXNL1, GNE, TMEM33, SPAST, SEC22A, NAT10, EIPR1, AREL1, PGAM5, WNT11, CHD9, FBXO9, KMT5B, NIPAL4, ABCF3, ALDH1A2, RTF2, OLFML2A, RFC1, IDH3A, JMJD6, PHF10, GALNT1

Column: evy125_supp.xlsx-Table_S2-Unnamed_3
Caption: The amino acid sequence data for 28 species of jawed vertebrates (fig. 1 and **supplementary tables S1 and S2**)  Click here for additional data file
Genes (45): SLC15A4, ARID4A, PWP1, USP8, ORC4, PDCL3, GFM1, CHFR, UBR2, UBA6, RPF2, WDR41, SLC35B2, HDDC2, PRMT3, FZD6, LCMT1, AVL9, POFUT2, PMPCA, CMPK1, EIF2B4, LANCL1, COG1, BLZF1, DDX54, LAP3, RACGAP1, PGM3, SLC35A1, SLC35B3, NPC1, COL9A2, PMS2, PTGES2, DARS2, PTPA, GALK2, TRIP4, STX7, SLC39A10, NIT2, ACSS2, ADPGK, SEC63

Column: evy125_supp.xlsx-Table_S2-Unnamed_5
Caption: The amino acid sequence data for 28 species of jawed vertebrates (fig. 1 and **supplementary tables S1 and S2**)  Click here for additional data file
Genes (37): IPO9, CHST11, WWP2, COG6, PSMD3, SULF1, TUBGCP4, KLHDC10, GMPS, CCAR1, DDX46, LUC7L3, CACHD1, BTAF1, MON2, ANAPC7, UBE4B, PCMTD1, ACVR1, GCLC, RUFY2, SIRAL1, PRPF40A, CDS2, PUM1, GPM6B, SPSB1, UBXN7, STAT3, GALNT16, SEC24A, ASH2L, SF3A1, GLYR1, ADIPOR2, YTHDF3, C6orf62

Column: evy125_supp.xlsx-Table_S2-Unnamed_6
Caption: The amino acid sequence data for 28 species of jawed vertebrates (fig. 1 and **supplementary tables S1 and S2**)  Click here for additional data file
Genes (35): COPB1, ADD1, RFC3, ZDHHC17, FBXW7, EIF3M, YEATS4, SMARCD2, SRSF11, MTREX, RP2, MTX2, RAB11FIP3, RALBP1, PPM1A, UBE2H, FERMT1, WASHC5, CAB39, TAB2, VPS36, SPG7, SHOC2, FUBP1, KIF3B, SEC23B, RSU1, NAA60, UBE2J2, UBA3, STAM, SNF8, CARS1, SRC, GET4

Column: evy125_supp.xlsx-Table_S2-Unnamed_7
Caption: The amino acid sequence data for 28 species of jawed vertebrates (fig. 1 and **supplementary tables S1 and S2**)  Click here for additional data file
Genes (40): ASB7, ANKRD28, PRDX4, ANKRD11, RAE1, GTF2B, PIK3R1, TM9SF3, DMAP1, CDKL5, MARCHF6, DR1, PIK3C3, ANKRD13C, CHIC2, LRP12, CNOT2, RNF19A, SEPTIN6, MBNL2, LPAR1, UGCG, CUL2, MEMO1, PHF14, MID1, CNOT11, UBE3A, DDX6, DESI2, ZC4H2, PPP4R3A, TXLNA, APPBP2, ATP6V1H, TBP, ZFYVE9, SLC9A7, TUBGCP2, EFTUD2

Column: evy125_supp.xlsx-Table_S2-Unnamed_8
Caption: The amino acid sequence data for 28 species of jawed vertebrates (fig. 1 and **supplementary tables S1 and S2**)  Click here for additional data file
Genes (18): GK5, KLHDC4, FBLN1, NCAPG, TCF25, ECHDC1, NKRF, JMJD4, IFT54, ANO10, FBXW5, APTX, SLC38A10, LTV1, PUM3, OSGEPL1, GOLGA4, NCAPG2

Column: evy125_supp.xlsx-Table_S2-Unnamed_9
Caption: The amino acid sequence data for 28 species of jawed vertebrates (fig. 1 and **supplementary tables S1 and S2**)  Click here for additional data file
Genes (22): STX18, TUT7, UBR1, RLF, MOSPD2, MAP3K4, PPP6R3, FKBP4, WDR59, ATG7, GEMIN2, FBLN2, PXYLP1, CRBN, RCN2, ZNF277, C7orf25, ITGAV, PPP1R21, VPS37A, RINT1, TMEM183A

Column: evy125_supp.xlsx-Table_S2-Unnamed_10
Caption: The amino acid sequence data for 28 species of jawed vertebrates (fig. 1 and **supplementary tables S1 and S2**)  Click here for additional data file
Genes (15): TPX2, P4HA3, MTPAP, MRPS27, ZNF598, MNS1, TRMT10C, LNPEP, HMCES, MRPL3, LMCD1, ENPP6, ATP13A3, LSG1, PDSS2

Column: evy125_supp.xlsx-Table_S2-Unnamed_11
Caption: The amino acid sequence data for 28 species of jawed vertebrates (fig. 1 and **supplementary tables S1 and S2**)  Click here for additional data file
Genes (17): TMEM248, INTS1, CCM2, GLDC, NCLN, NIPA2, NEK2, TMEM39A, SRP68, MTMR9, SLC39A9, ERP44, FBXW2, EPB41L2, CDC45, EPS15L1, DPP9

Column: evy125_supp.xlsx-Table_S2-Unnamed_12
Caption: The amino acid sequence data for 28 species of jawed vertebrates (fig. 1 and **supplementary tables S1 and S2**)  Click here for additional data file
Genes (16): CTR9, KPNA3, NCKAP1, PUM2, UBR4, POLR2B, COPS2, PSMC2, GPS1, PRPF8, SMC3, COPS3, MLST8, ESRRG, PSMD7, COPS4

Column: evy125_supp.xlsx-Table_S2-Unnamed_17
Caption: The amino acid sequence data for 28 species of jawed vertebrates (fig. 1 and **supplementary tables S1 and S2**)  Click here for additional data file
Genes (9): RIOK3, WDR36, IMPA1, FKBP9, PLPP1, ABAT, TMX3, BPNT2, HERC4

Column: evy125_supp.xlsx-Table_S2-Unnamed_18
Caption: The amino acid sequence data for 28 species of jawed vertebrates (fig. 1 and **supplementary tables S1 and S2**)  Click here for additional data file
Genes (17): UQCRC1, LHPP, GTPBP10, MTG2, GLB1, MECR, LGMN, GHITM, NOA1, ACADSB, CIAO3, GALE, OAT, BKGD, NAGA, NDUFA8, SHMT1

Column: evy125_supp.xlsx-Table_S2-Unnamed_19
Caption: The amino acid sequence data for 28 species of jawed vertebrates (fig. 1 and **supplementary tables S1 and S2**)  Click here for additional data file
Genes (25): PUS10, CDK7, POLR1C, DCAF13, NOL10, ANXA6, CASQ2, RTN4IP1, ADSS1, MDH1, OXSM, RCL1, LIG4, PCCB, MCM5, ACAT1, MMUT, MRPL15, PARK7, GALNT7, GALNS, MAT1A, MYBPC1, AIFM1, SUCLG1

Column: evy125_supp.xlsx-Table_S2-Unnamed_20
Caption: The amino acid sequence data for 28 species of jawed vertebrates (fig. 1 and **supplementary tables S1 and S2**)  Click here for additional data file
Genes (16): EIF4A3, PSMD14, PRKAR1B, VPS26A, TM9SF4, PSMB1, CNOT9, AP3M2, CTNNB1, PSMC5, FAM76B, INTS11, RAB2A, HDAC3, PRKX, COPS5

Column: evy125_supp.xlsx-Table_S2-Unnamed_22
Caption: The amino acid sequence data for 28 species of jawed vertebrates (fig. 1 and **supplementary tables S1 and S2**)  Click here for additional data file
Genes (19): TOP2B, VPS39, TMEM165, NOP58, MCU, RCC2, RSBN1, PGD, TMEM11, FAABTP, PCYT2, DPYSL3, SFXN1, RAP1GDS1, EIF3I, PDP1, FH, HNRNPH3, UCHL5
